Source: Rummagene, which extracts columns of genes from supplementary tables. Genes are given as human symbols even where the study used another organism, and not in the table's order.

Genes (11): APOL6 GBP1 GBP2 IDO1 IFI27 IFI6 PLAAT4 SECTM1 SERPING1 TRIM22 UBD
Column: cells-11-02240.nxml--Host_Factors
Caption: from β-IFN-treated 293T cells. Fold induction of these mRNAs by γ-IFN is indicated in **Table 2**  Fold induction of γ-IFN-induced factors by γ-IFNFAT10IDO1GBP1TRIM22IFI27SERPING1GBP2RARRES3APOL6IFI6SECTM

Paper: PMC9323257
